Paper: PMC7988717
Source: Rummagene, which extracts columns of genes from supplementary tables. Genes are given as human symbols even where the study used another organism, and not in the table's order.

Column: NIHMS1674683-supplement-5.xlsx-Sheet1-Enriched_motifs_in_condition-specific_ATAC-seq_promoter_peaks
Caption: alpha (RARA) and estrogen receptor 2 (ESR2) motifs at open chromatin regions (Figure 4C; **Data S4**)
Genes (28): CTCF CTCFL EGR2 EHF ELF1 ELF2 ELF3 ELF5 ELK1 ELK4 ERG ESR2 ETS1 ETV1 ETV2 ETV4 ETV5 FEV FLI1 FOSL1 FOSL2 GABPA HINFP KLF12 PBX3 RARA SPI1 SPIB

Column: NIHMS1674683-supplement-3.xlsx-Sheet1-Unnamed_3
Caption: in the 2 ATAC-seq replicates, respectively, 5,130 of which were specific to DOX+ conditions (**Data S2**)
Genes (1795): A1CF ABCA1 ABCA4 ABCB1 ABCB4 ABCB7 ABCB8 ABCC2 ABCC3 ABCG1 ABHD17C ABI3BP ABL2 ABLIM3 ABR ABRACL ABTB2 ABTB3 ACACA ACAT2 ACLY ACOT7 ACOX3 ACTN1 ACTR1A ACYP2 ADAM19 ADAMTS14 ADAMTS18 ADAMTS2 ADAMTS5 ADAMTS9 ADAMTSL1 ADARB1 ADARB2 ADGRF1 ADGRG1 ADGRG3 ADGRG6 ADGRG7 ADGRL2 ADGRL3 ADGRV1 ADHFE1 ADIPOR1 ADK ADRB1 ADSS1 AFF1 AFF2 AGAP1 AGBL1 AGBL4 AGFG2 AGGF1 AGMO AGRN AHCY AHI1 AIF1L AK1 AK9 AKAP12 AKAP13 AKAP6 AKAP7 AKNA AKT3 ALCAM ALDH1A3 ALDH1L2 ALG14 ALK ALOX5 ALS2 AMBRA1 AMMECR1 AMOT AMPH ANGPT1 ANK1 ANK2 ANK3 ANKAR ANKFN1 ANKH ANKMY1 ANKRD16 ANKRD44 ANKRD45 ANKRD55 ANKS1B ANKS6 ANO1 ANO10 ANO3 ANO6 ANTXR1 ANXA1 ANXA11 ANXA2 ANXA3 AOPEP AP1AR AP2A1 AP4S1 APBA1 APBA3 APH1B APP AQR ARB2A ARFGEF3 ARHGAP10 ARHGAP12 ARHGAP15 ARHGAP21 ARHGAP24 ARHGAP26 ARHGAP28 ARHGAP33 ARHGAP6 ARHGEF10 ARHGEF10L ARHGEF26 ARHGEF28 ARHGEF3 ARHGEF5 ARID1B ARIH2 ARL15 ARMC10 ARMH4 ARNT2 ASB15 ASB4 ASB7 ASCC3 ASCL2 ASIC2 ASTN1 ASTN2 ATF6 ATG10 ATG7 ATOH1 ATOH8 ATOX1 ATP10B ATP10D ATP11A ATP11C ATP13A4 ATP1A4 ATP1B1 ATP2A2 ATP2B2 ATP2B4 ATP6V1C2 ATP8A1 ATP8A2 ATP8B1 ATP8B4 ATRNL1 ATXN1 AUTS2 AVIL AZIN2 B3GAT2 BABAM2 BAIAP2L1 BAIAP2L2 BANK1 BANP BBS9 BCAP29 BCAR3 BCAS3 BCAT1 BCKDHB BCL2 BCL2L1 BDP1 BEND4 BEX1 BHMT BICD1 BLOC1S2 BLTP3A BMAL2 BMP6 BMPR1B BNC2 BORCS5 BRAF BRD2 BRD7 BRINP2 BRINP3 BTBD2 BTBD7 BTBD9 BTC BTRC C11orf87 C1QL1 C1orf21 C20orf96 C2CD3 C3orf52 C4orf51 C5 C5orf47 C9orf43 CA10 CABLES1 CACHD1 CACNA1C CACNA1D CACNA2D1 CACNA2D3 CADM1 CADM2 CADPS CALCRL CALD1 CALN1 CAMK1D CAMK2D CAMKMT CAMSAP2 CAMTA1 CAMTA2 CAP1 CAPS2 CAPZB CASP7 CBFA2T2 CBL CCBE1 CCDC102B CCDC110 CCDC12 CCDC144A CCDC178 CCDC191 CCDC50 CCDC57 CCDC91 CCER1 CCND2 CCNY CCSER1 CCSER2 CD33 CD36 CD4 CD8B CDC42SE2 CDC50A CDCA7L CDH18 CDH2 CDH20 CDH23 CDH4 CDH5 CDH6 CDH8 CDHR2 CDK14 CDK18 CDKAL1 CDKN1C CDKN2A CDYL CECR2 CELF2 CELF4 CEMIP2 CEP128 CEP135 CEP55 CERS6 CFAP206 CFAP54 CFAP58 CFAP77 CFLAR CGNL1 CHCHD6 CHD7 CHI3L2 CHL1 CHN2 CHRM3 CHRNA9 CHST15 CHST9 CHSY1 CIMIP6 CIROZ CIT CLASP1 CLCN4 CLCN5 CLDN11 CLEC16A CLEC2L CLMN CLNK CLTB CLTCL1 CMIP CMTM8 CNBD1 CNGB1 CNKSR2 CNNM2 CNOT12 CNP CNPY1 CNTLN CNTN4 CNTN5 CNTNAP2 CNTNAP5 COL12A1 COL13A1 COL17A1 COL19A1 COL24A1 COL25A1 COL4A4 COL4A6 COL6A2 COL8A1 COLGALT1 COMMD10 COMMD7 COP1 CORO2B COX7A2L COX7B2 CPA6 CPED1 CPNE4 CPNE5 CPO CPXM2 CRACR2A CRADD CREB3L2 CREG2 CRPPA CRTC3 CRYL1 CSF3R CSGALNACT1 CSMD1 CSMD3 CSNK1G3 CSPP1 CSRP3 CSTPP1 CTBP1 CTDP1 CTDSPL CTF1 CTH CTNNA2 CTNNA3 CTNNBIP1 CTNND2 CTPS1 CTRB1 CTXND1 CUBN CXCR3 CXorf58 CYP19A1 DAAM1 DAB1 DAB2 DAB2IP DACT2 DAGLB DAP DAPL1 DBP DCAF5 DCAF8L2 DCC DCHS2 DCLK1 DCLK2 DCSTAMP DCTN6 DDAH1 DDX10 DECR2 DEFB124 DENND1B DENND2B DEPDC4 DGKB DGKD DGKG DHH DHRS3 DIAPH2 DIAPH3 DIO2 DIP2C DLG2 DLGAP1 DMD DMXL1 DNAH1 DNAH11 DNAH12 DNAH14 DNAH5 DNAH9 DNAJC3 DNER DNM3 DOCK1 DOCK11 DOCK3 DOCK4 DOCK5 DOCK6 DOCK9 DOK6 DPH1 DPP10 DPP6 DPYD DPYS DPYSL2 DRICH1 DSC3 DST DTNA DTNBP1 DUOX1 DUSP15 DYM DYNC1I1 DYNC2H1 DYRK1A DZIP1 DZIP3 E4F1 EBF1 EBF2 ECE1 ECHDC3 EDEM2 EDEM3 EDIL3 EFCAB13 EFNA2 EFNA5 EGF EGFR EGLN1 EHBP1 EHF EID2 EIF2AK4 EIF2B3 EIF4ENIF1 EIF4G3 EIPR1 ELF1 ELMO1 ELOVL6 EMB EMC10 EMCN EMID1 ENOX2 ENPP3 ENPP6 ENTHD1 ENTREP2 EPB41 EPB41L1 EPB41L4A EPHA3 EPHA4 EPHA6 EPHB1 EPHB2 EPM2A EPN2 EPS8 ERBB4 ERC2 ERICH1 ERICH3 ERMAP ERO1B ESM1 ESR1 ESRRG ESX1 ETS1 EVC EVI5L EVL EXD3 EXOC4 EXOC6 EXOC6B EXT1 EXTL3 EYS F11R FAF1 FAM110B FAM149A FAM163A FAM168A FAM171B FAM184A FAM193B FAM20C FAM222A FAM241B FAM78B FARP1 FARS2 FAT3 FAT4 FAXC FBLN1 FBN1 FBXL17 FBXL7 FBXO17 FBXO21 FBXO36 FBXW11 FBXW8 FCER1A FCRL4 FER1L6 FERMT2 FGD5 FGF1 FGF12 FGF16 FGF9 FGGY FHAD1 FHIT FILIP1 FKTN FLRT2 FLT1 FMN1 FMN2 FMO2 FN1 FNDC3B FNIP2 FOXI1 FOXK1 FOXM1 FOXN3 FOXO1 FOXP2 FOXP4 FRAS1 FREM2 FRMD1 FRMD4A FRMD4B FRMD6 FRY FSIP1 FSTL5 FTO FUCA2 FUT8 FUT9 FYN GABRA4 GABRA6 GABRB2 GAK GAL GALNT14 GALNT17 GALNT2 GALNT7 GALNT8 GALNT9 GALNTL6 GARNL3 GAS7 GATA4 GATAD2B GATB GBE1 GBF1 GBP1 GBP3 GBX1 GDF11 GDI2 GFRA3 GIGYF2 GIPC2 GJB4 GJB6 GKAP1 GLDC GLE1 GLI3 GLIS3 GLRA3 GLRX GM2A GMDS GMPR GNA14 GNAI1 GNAL GNAQ GNAS GNB1 GNG12 GNGT1 GNPAT GNPTAB GOLGA3 GOLPH3 GOPC GPC5 GPC6 GPD2 GPHN GPLD1 GPR137B GPR158 GPR88 GRAMD2A GRAP2 GRB14 GREB1 GREB1L GRIA1 GRIA2 GRIA3 GRIA4 GRID2 GRIK4 GRIN3A GRK5 GRM1 GRM7 GRM8 GRTP1 GSAP GTF3C4 GUCY1A2 GXYLT1 GYPA GYPC GYS2 H2AC12 HACE1 HAPLN1 HAVCR1 HBG2 HCN1 HDAC11 HDAC2 HDAC9 HEBP2 HEG1 HELZ HERC1 HES7 HEXA HEXIM2 HIBADH HIVEP1 HIVEP2 HIVEP3 HK1 HKDC1 HLCS HMCN1 HMGA1 HMGCLL1 HNF1B HNRNPD HOXA3 HOXB9 HOXC13 HOXD3 HPCAL1 HPSE2 HRH1 HRH3 HRK HS2ST1 HS6ST3 HSBP1L1 HTR1B HUNK HYAL4 HYCC2 ICA1L ICAM5 IFT122 IGF1 IGF2BP2 IGFBP7 IGSF1 IGSF11 IGSF21 IGSF3 IL13 IL1RAPL2 IL26 IL34 IL4R IL7R ILDR1 IMMP2L INPP4A INPP5A INSR INTS8 INTU INVS IPO11 IQGAP1 IQSEC2 ISLR ISM2 ITGA6 ITPK1 ITPR1 ITPR2 JAK1 JAKMIP1 JAKMIP2 JAM2 JAM3 JARID2 JAZF1 JCAD JMJD1C JOSD1 KALRN KANK1 KAT2B KAT6A KATNIP KAZN KCNAB1 KCND2 KCNH5 KCNH8 KCNIP1 KCNIP4 KCNK13 KCNK5 KCNQ3 KCNQ5 KCNS2 KCNT2 KCTD3 KDF1 KDM4C KDM6B KHDRBS3 KIAA0040 KIAA0408 KIAA0825 KIAA1217 KIAA1614 KIF16B KIF1A KIF21A KIF5C KIRREL1 KIRREL3 KITLG KLHDC7B KLHDC8A KLHL1 KLHL3 KLHL35 KLHL4 KLHL6 KLK7 KNDC1 KRT222 KRTCAP2 KSR2 L3MBTL3 LAMA2 LAMB4 LAMC3 LAMP2 LANCL1 LARGE1 LCMT1 LCN12 LCNL1 LCORL LDB2 LDLRAD4 LEF1 LETM1 LGI2 LHFPL6 LHPP LIFR LIMA1 LIMCH1 LIMS1 LIN7A LINGO2 LIPA LMNB2 LOXL4 LPAR1 LPAR3 LPCAT1 LPIN1 LPP LRAT LRBA LRFN5 LRMDA LRP1B LRP5 LRP6 LRRC41 LRRC49 LRRC4C LRRC69 LRRC7 LRRC74A LRRC8A LRRFIP2 LRRN2 LRRTM4 LSAMP LUZP4 LY96 LYPD6B LYST MACROD2 MACROH2A1 MAF MAGEB10 MAGI1 MAGI2 MAGI3 MAK MAL MALRD1 MAML2 MAML3 MAN1A1 MAN1C1 MAP1LC3A MAP2K1 MAP2K5 MAP3K13 MAP3K4 MAP3K7CL MAP4 MAP4K3 MAP6 MAP7D2 MAPK10 MAPK11 MAPKAP1 MAPKAPK3 MAPT MARCHF1 MARCHF10 MARCHF7 MARCKSL1 MAST2 MAST4 MATN2 MATR3 MBD3 MBD5 MBNL1 MBOAT2 MCF2L MCM3AP MCPH1 MDGA1 MDGA2 MDN1 ME3 MECOM MED27 MEF2C MEGF10 MEIS1 MEIS2 MESD METTL21C METTL25 MFAP3L MGAM MGAM2 MGAT3 MGAT4C MGAT5 MGLL MGMT MIA2 MICAL3 MID1 MIF4GD MIMS2 MIPEP MIPOL1 MKLN1 MKX MLF2 MLKL MLLT10 MLXIP MME MMP16 MMP20 MMP21 MMP26 MOB3B MORC1 MORC2 MRC1 MRGPRF MROH1 MROH9 MRPL23 MRPL3 MRPS28 MSH3 MSI2 MSRA MSRB2 MTHFD1L MTIF2 MTMR7 MTOR MTUS1 MTX2 MXRA5 MXRA7 MYB MYCBPAP MYH10 MYH9 MYLK MYLK2 MYO16 MYO18B MYO1B MYO1F MYO9A MYOM2 MYOZ3 MYRIP MYT1 N4BP1 N4BP2 N4BP3 NAALAD2 NAALADL2 NALCN NALF1 NATD1 NAV1 NAV2 NAV3 NBAS NBEA NCK2 NCKAP1 NCKAP5 NCOA2 NCOR2 NDUFAF6 NDUFB5 NEBL NEDD9 NEGR1 NEK1 NEK11 NELL1 NEURL1 NEXMIF NFASC NFIA NFIB NGF NGLY1 NHS NIBAN1 NIBAN2 NID1 NINL NKAIN2 NKAIN3 NKD2 NLGN1 NLGN2 NLK NLRC5 NLRP12 NMNAT2 NMU NOBOX NOS1AP NOSTRIN NOTCH3 NOX3 NPAS2 NPNT NR2C2 NR6A1 NRAP NRCAM NRG1 NRG3 NRXN1 NRXN2 NRXN3 NSD2 NSMAF NSMCE2 NT5DC2 NT5E NTM NTMT2 NTN1 NTRK3 NUAK1 NUAK2 NVL NYAP1 NYAP2 OGFOD3 OIT3 OLFM3 OPCML OPHN1 OR10R2 OR51A7 OR6S1 ORC1 OSBP2 OSBPL8 OSGIN2 OSMR OTOF OTOGL OTOP1 OTUD4 OTULINL OVOL2 OXCT1 OXGR1 OXT PACRG PACS2 PAK3 PALLD PALM2AKAP2 PALMD PANK1 PAOX PAPPA PAPPA2 PAQR5 PARD3 PARD3B PARM1 PASK PATJ PAX2 PAX3 PAX5 PBX3 PCDH11X PCDH15 PCDH8 PCDH9 PCGF3 PCIF1 PCLO PCMT1 PCMTD2 PCNX2 PCP4L1 PCSK5 PDE10A PDE1B PDE1C PDE3A PDE4A PDE4B PDE4D PDE5A PDE6A PDE7B PDGFC PDGFRL PDS5B PDZD2 PECAM1 PELI2 PELI3 PGAP4 PGM5 PHEX PHF2 PIEZO2 PIK3C2B PIK3R1 PIP4K2B PIP5K1B PIP5K1C PITPNC1 PKD2 PKHD1L1 PKN2 PKNOX2 PKP2 PLCB1 PLCB4 PLCE1 PLCH1 PLCXD3 PLD1 PLEKHA7 PLEKHD1 PLEKHG5 PLEKHM3 PLGRKT PLOD2 PLPP3 PLPPR1 PLS1 PLS3 PLXNC1 PNMA3 PNMA6A PODN PODXL PODXL2 POFUT3 POLA2 POMT2 POU2AF1 POU2AF2 POU2F1 PPFIBP2 PPHLN1 PPM1H PPM1L PPP1R16B PPP1R17 PPP2R2A PPP2R2B PPP2R3A PPP4R1 PRCP PRDM10 PRDM11 PRDM15 PRDM16 PREX1 PREX2 PRICKLE2 PRIM2 PRKACA PRKCA PRKCB PRKCH PRKD2 PRKN PRKX PRORP PRPH2 PRPS1 PRR12 PRR14L PRR5L PRRX1 PRSS12 PRSS23 PRTFDC1 PSMG2 PTAFR PTCHD4 PTEN PTGER3 PTK7 PTPN2 PTPN3 PTPN9 PTPRA PTPRD PTPRE PTPRJ PTPRK PTPRN2 PTPRO PTPRR PTPRT PUDP PUM3 PWWP2A PXDN PXDNL PYGL PYY PZP QNG1 QTMAN R3HDM4 RAB11B RAB11FIP4 RAB19 RAB30 RAB3B RABGAP1L RACK1 RAD51 RAD51B RALYL RANBP10 RANBP17 RANBP3L RAP1GAP2 RAP1GDS1 RAPGEF2 RAPGEF4 RAPGEF5 RASA2 RASAL2 RASEF RASGEF1B RASGEF1C RASGRP1 RASL10B RASL12 RASSF2 RASSF3 RASSF8 RBFOX1 RBL1 RBM47 RBM6 RBMS1 RBMS3 RBPMS RCAN2 RCVRN RDH12 RECK RECQL4 RENBP REPS2 RERE RERG REXO2 RFT1 RGL1 RGMB RGS17 RGS21 RGS3 RGS4 RGS6 RGS7 RGS7BP RGSL1 RHAG RIMS1 RIMS4 RIN2 RIN3 RIT2 RMDN2 RNF144A RNF157 RNF169 RNF175 RNF2 RNF220 RNLS ROBO1 ROBO2 ROR1 ROR2 RORA RPGRIP1 RPGRIP1L RPH3A RPIA RPL10A RPS3 RPS6KA2 RPS6KC1 RPTOR RRAD RREB1 RTN1 RUNX1 RXRA RYR2 RYR3 S100A11 S1PR2 SACK1F SACM1L SAMD4A SAP30L SAR1A SASH1 SATB1 SATB2 SAXO1 SBNO1 SBNO2 SCD5 SCEL SCFD2 SCLT1 SCMH1 SCN5A SCN9A SCRN1 SCUBE1 SCYL1 SCYL3 SDCCAG8 SDK2 SDR16C5 SEC14L6 SEMA3A SEMA3C SEMA3E SEMA5B SEMA6A SEMA6B SEMA6C SEMA7A SEPTIN11 SEPTIN6 SEPTIN9 SERGEF SERINC5 SERPINB12 SERPINE2 SESTD1 SET SETD7 SEZ6 SFXN5 SGCD SGCE SGCZ SGMS1 SH2B3 SH3D19 SH3GL2 SH3KBP1 SH3PXD2A SH3RF3 SHB SHISA6 SHISA9 SHROOM1 SHROOM3 SHROOM4 SHTN1 SIK2 SIK3 SIL1 SIM1 SIM2 SIPA1L3 SKAP1 SLAMF1 SLC10A7 SLC13A2 SLC15A2 SLC15A5 SLC16A2 SLC1A3 SLC1A5 SLC20A1 SLC20A2 SLC22A2 SLC23A2 SLC24A3 SLC24A4 SLC25A21 SLC29A1 SLC2A9 SLC35D1 SLC35D4 SLC35F1 SLC35F2 SLC35F3 SLC35G5 SLC37A3 SLC38A8 SLC39A11 SLC44A1 SLC46A1 SLC49A4 SLC4A10 SLC4A11 SLC5A1 SLC5A12 SLC5A9 SLC6A3 SLC7A1 SLC7A11 SLC8A1 SLC9A7 SLCO2A1 SLIT1 SLIT2 SLIT3 SLITRK1 SLX4IP SMAD3 SMAD9 SMAP1 SMARCA2 SMARCD3 SMC5 SMC6 SMCO4 SMIM29 SMIM3 SMOC2 SMURF1 SMYD3 SNAI2 SNCA SND1 SNRPA SNRPN SNTB1 SNTG2 SNTN SNX13 SNX25 SNX7 SNX8 SOBP SORBS1 SORBS2 SORCS1 SORCS2 SORCS3 SORL1 SOX13 SOX6 SP1 SPAG16 SPAG17 SPATA17 SPATA32 SPATS2 SPEF2 SPIDR SPINK2 SPOCK1 SPOPL SPRN SPRR2A SPTSSA SRBD1 SRD5A2 SREBF1 SRGAP1 SRPK2 SRPX2 SSBP2 SSTR2 SSUH2 ST3GAL5 ST6GAL2 ST6GALNAC3 ST6GALNAC5 ST8SIA4 STAB2 STAMBPL1 STARD8 STAT1 STAT4 STAU2 STEAP4 STIM1 STK24 STK38L STK4 STMN2 STON1-GTF2A1L STON2 STOX1 STPG2 STUM STX8 STXBP5 SUCLG2 SUDS3 SUGCT SUGP1 SULF2 SULT6B1 SUPT16H SURF6 SUSD4 SUSD6 SV2B SVIL SYBU SYN1 SYN2 SYNE2 SYNE3 SYNJ1 SYNPO2 SYTL1 TAB2 TACR1 TAFA2 TAFA4 TANC1 TAX1BP1 TBC1D1 TBC1D16 TBC1D2 TBC1D2B TBC1D5 TBCD TBCEL TBL1X TBPL2 TBX20 TCEA1 TCF4 TCF7L2 TEAD1 TECPR1 TEK TENM2 TENM4 TFAP2A TFEC TFPT TG TGFBR2 TGM6 TGM7 THADA THEMIS THRB THSD4 THSD7A THSD7B TIAM1 TIAM2 TIGD2 TJP1 TKT TLE1 TLN1 TLN2 TLR1 TM4SF18 TMC1 TMEFF2 TMEM114 TMEM121B TMEM132B TMEM132C TMEM181 TMEM221 TMEM232 TMEM64 TMOD3 TMPRSS15 TMTC1 TMTC4 TNFRSF11A TNFRSF19 TNFSF10 TNIK TNIP1 TNIP3 TNR TNRC6B TNXB TOLLIP TOM1L2 TOP1 TOR3A TOX TP53BP1 TP53INP2 TP63 TPD52L1 TPH2 TPRG1 TRABD2B TRAPPC12 TRAPPC9 TRDN TRIB1 TRIM17 TRIM36 TRIM37 TRIM71 TRIML1 TRIO TRNP1 TRPA1 TRPC4AP TRPC5 TRPC7 TRPM3 TSC22D2 TSGA10IP TSHZ2 TSNAX TSPAN1 TSPAN18 TSPAN5 TSPAN8 TSPAN9 TSPO TTBK1 TTC23 TTC23L TTC28 TTC29 TTC33 TTC39B TTC6 TTC7A TTC7B TTLL1 TUB TUBGCP2 TULP2 TUSC3 TXNDC15 TXNRD1 TXNRD2 TYR TYROBP U2AF2 U2SURP UBALD2 UBAP1L UBASH3A UBE2L6 UBE2QL1 UBN1 UBTD1 UBXN4 UBXN8 UGGT2 UGT2B7 UGT3A2 UGT8 ULK4 UMAD1 UNC13C UNC5C UNC79 UNKL UPB1 UPP2 UPRT URI1 USH2A USP34 USP42 USP6NL UST UVRAG VAT1 VAT1L VAX1 VEPH1 VEZF1 VGLL4 VPS13A VPS13B VPS37B VPS53 VSNL1 VTI1A VWA8 VWC2 WASF2 WASHC3 WASL WBP1L WDFY2 WDFY4 WDPCP WDR26 WDR27 WDR49 WDR72 WHAMM WIPF1 WLS WSCD1 WWC2 WWC3 WWOX WWP2 WWTR1 XKR4 XKR6 XPR1 XRCC2 XRCC4 XYLT1 YAF2 YPEL4 ZAP70 ZBBX ZBTB16 ZBTB20 ZBTB7C ZC3HAV1 ZCWPW2 ZDHHC14 ZEB2 ZFHX3 ZFP36L1 ZFP64 ZFPM1 ZFPM2 ZFYVE28 ZHX2 ZMIZ1 ZMIZ2 ZMYND8 ZNF114 ZNF222 ZNF292 ZNF331 ZNF423 ZNF48 ZNF487 ZNF514 ZNF532 ZNF589 ZNF644 ZNF683 ZNF703 ZNF704 ZNF787 ZNF804A ZNF804B ZNF827 ZNF831 ZNF837 ZNF841 ZNF865 ZNRF3 ZPBP ZPLD1

Column: NIHMS1674683-supplement-6.xlsx-Peaks-DEGs_with_overlapping_TS_and_intragenic_SOX17_and_ATAC_peaks
Caption: regulation, arterial specification, and hematopoietic development such as NOTCH4, CDX2 (Figures 4E and 4F; **Data S5**)
Genes (210): ABCA4 ABCG1 ADAM19 ADAMTS1 ADM ADORA1 ALPL AMOT ANKRD13B ANO3 APCDD1 APLN APOB ARHGAP28 ARHGEF15 ARHGEF26 ARK2C ASIC2 ASPHD2 BCL2 BCL6 BMP6 BMP7 BTK CDC42EP3 CDX2 CGNL1 CNTNAP2 COL12A1 COL13A1 COL15A1 CORO2B CPT1C CRB2 CRIM1 CSGALNACT1 DCBLD1 DGKI DIPK2B DKK2 DLEC1 DLL1 DMRTA2 DOCK9 DPF3 DRC11 DSEL DTX4 ECM1 EFHC2 EGFLAM EMP1 ENPP1 ENTREP2 EOMES ERBB2 ESRRG FAM111B FAM124B FAM162A FAM184A FAM222A FBN1 FBN3 FBXL7 FCN3 FGFR1 FGFR2 FRAS1 FREM2 FRMD3 FST GAD2 GALNT18 GDPD5 GFRA2 GJA1 GLI3 GMPR GNA14 GPC3 GPR55 GREB1L GRIK2 GRIK3 GRIK4 GRK5 HAPLN3 HAS2 HLX HMGA2 HOXA10 HS3ST1 HS3ST3B1 HSPG2 IL17RD ITPKB JCAD KCNH1 KCNK10 KITLG LFNG LIMCH1 LRFN5 LRIG3 LRP1 LRP1B LSR MAFB MAMLD1 MAP3K9 MATN2 MGLL MID1 MMP16 MN1 MSX2 MYEOV MYO18B MYOG NAV2 NCKAP5 NDNF NEO1 NHS NHSL1 NOSTRIN NOTCH4 NOVA2 NRXN1 NTM ONECUT2 PALLD PCDH19 PCDHA11 PCDHA12 PDE4B PDGFB PKIG PKP2 PLEKHD1 PLXNA2 PODXL PRCP PRDM16 PREX2 PRKCB PRRX1 PRSS23 PTPRD RASSF2 RBM24 RBP1 RCAN2 ROBO2 ROBO4 RSPO2 S1PR1 SCD5 SCUBE1 SCUBE3 SDC2 SDK1 SEMA3A SEMA3G SEPTIN4 SFRP2 SH2D3C SKIDA1 SLIT3 SORBS2 SOX17 SP7 SPTB STEAP3 SVIL SYN2 SYNE2 TCF7L1 TEAD1 TIAM2 TLE1 TLE2 TMEM132C TMEM243 TMTC2 TNC TNFAIP3 TNFRSF19 TOX3 TRMT9B TRPA1 TRPC4 TRPC5 UCHL1 UNC45B USP31 VAT1L VAX1 VCAN VSIR WLS WNT5B XKR4 YAP1 ZDHHC14 ZDHHC21 ZIC3 ZNF366 ZSCAN10
